Paper: PMC7401717
Source: Rummagene, which extracts columns of genes from supplementary tables. Genes are given as human symbols even where the study used another organism, and not in the table's order.

Column: iovs-61-3-32.nxml--Gene
Caption: small nuclear RNA (U6) were used as internal controls for mRNA and miRNA, respectively (**Table 1**)  Primer Sequences for RT-qPCRmiR-224-3pLATS2BaxBcl-2VEGFTAZYAPCTGFCYR61U6GAPDH
Genes (7): YAP1 CCN1 LATS2 BCL2 GAPDH VEGFA CCN2
